Source: Rummagene, which extracts columns of genes from supplementary tables. Genes are given as human symbols even where the study used another organism, and not in the table's order.

Genes (5): FSTL1, DKK1, TNFRSF12A, BGN, DCN
Column: SCI2025-1416567.nxml-Table_1-Gene_name

Genes (5): SUDS3, ROCK2, SMAD2, LATS1, MAP3K7
Column: 1416567.f1.docx-0-Gene_Name

Paper: PMC12084782
